Gene lists read by software from the paper's tables and supplementary files (Rummagene). Names were converted to human gene symbols, whatever the organism studied; row order is not kept.

Genes (42): CMTR1, RNF213, UBE2L6, ALK, TRIP12, CMPK2, CCER2, SAMD9L, RTP3, NPM1, STAT1, HELZ2, RTP4, SDHB, CMC4, HERC5, MYC, CD244, IFIT3, AKAP13, IFIH1, EPSTI1, RSAD2, PARP15, PARP9, KIF5B, DTX3L, HERC6, UBE2N, PARP14, RAB40B, PTPN1, ATIC, NUDCD1, MYH9, USP18, UBA7, SP110, NF1, LOXHD1, ISG15, GUCY1A1
Column: 12672_2025_3237_MOESM1_ESM.xlsx-Supplementary_Table1-Protein-protein_interaction_network_of_RNF213_identified_through_STRING_analysis

Genes (41): KIF5B, HERC6, HELZ2, UBE2L6, EPSTI1, RTP3, TRIP12, UBE2L3, ZNFX1, HERC5, RTP4, ISG15, UBE2L5, NPM1, SP110, DTX3L, MYH9, SAMD9L, TPM4, SYNE2, IFIT3, UBE2N, UBA7, NF1, USP18, SDHB, RNF213, ATIC, MYC, XAF1, PARP9, STAT1, RAB40B, PARP15, SDHD, NUDCD1, RSAD2, IFIH1, SLC26A11, UBXN11, PARP14
Column: 12672_2025_3237_MOESM1_ESM.xlsx-Supplementary_Table1-Unnamed_1

Genes (94): TRIM34, HELZ2, BTN3A3, CXorf38, TEP1, OTUD4, TRIM5, PARP9, SP110, TRIM38, BTN3A1, XAF1, SAMD9L, IRF9, RFX5, RIGI, NPEPPS, TAPBP, CMPK2, STAT1, MOB1A, ZNF267, IRF1, SECTM1, DDX60, ZC3HAV1, CYBC1, CFLAR, APOBEC3D, STK4, NPLOC4, MYD88, STAT2, DDX60L, CTSS, TRIM21, MLKL, ETV7, ZNFX1, SLFN12L, ZBP1, GBP4, NUB1, OAS2, EIF2AK2, UBE2L6, ZCCHC2, ALPK1, PARP12, APOL6, SLC30A7, MX1, PARP14, CASP8, LGALS9, SP1, SLFN5, IRF2, PML, STAT3, NUMB, NFATC2IP, ERAP1, SP100, BAZ2A, IL12RB1, TAP1, CASP10, OAS1, LAP3, GGA3, PLSCR1, SP140L, TRANK1, RNF149, ADAR, NLRC5, FKBP15, RHBDF2, APOL3, TRIM56, DTX3L, XRN1, TRIM25, IFIH1, IFI35, OAS3, NMI, DIAPH1, EPSTI1, PRRC2C, TRIM14, TRIM22, STAT6
Column: 12672_2025_3237_MOESM2_ESM.xlsx-Sheet1-Top_100_RNF213-associated_genes_determined_by_GEPIA2_co-expression_analysis

Paper: PMC12287489
